Paper: PMC3976843
Gene lists read by software from the paper's tables and supplementary files (Rummagene). Names were converted to human gene symbols, whatever the organism studied; row order is not kept.

Column: 11682_2013_9262_MOESM2_ESM.xlsx-SupTable01-Unnamed_14
Caption: Shown in Supplemental Table **1**  (XLSX 43.4 kb)
Genes (91): ABCA7, ADARB2, ADH1C, APOC1, APOE, ARPP21, ARSB, ASTN2, ATP5MC2, BDNF, BICD1, BIN1, CADPS2, CAND1, CCDC134, CCDC83, CD2AP, CD33, CDH4, CDH8, CDK5RAP2, CETP, CHRFAM7A, CLSTN2, CLU, CNTN5, CR1, CSMD2, CYP19A1, DHCR24, DPP4, EFNA5, EPC2, EPHA1, EPHA4, F5, FMO3, FTO, GAB2, GABRG3, GAS7, GRB2, GRIN2B, HMGA2, HRK, IL3, KRABD4, MACROD2, MAD2L2, MAGI2, MCPH1, MS4A4A, MS4A6A, MSRB3, MT-ND4, MT-ND5, MTHFD1L, MTHFR, NCAM2, NECTIN2, NOS1, NPAS3, NRXN3, NXPH1, PARP6, PDE1C, PDE7A, PICALM, PNPLA5, PPP1R3B, PPP3R1, PRKAG2, PRUNE2, QPCT, RBFOX1, RNASE13, SCARA3, SHROOM2, SLC6A13, SLC9A7, SORCS2, SORL1, SULT4A1, SYNPR, TNC, TOMM40, TP63, UBR5, VPS13C, WDR41, ZNF292
